Paper: PMC8577527
Gene lists read by software from the paper's tables and supplementary files (Rummagene). Names were converted to human gene symbols, whatever the organism studied; row order is not kept.

Column: mmc1.docx-0-
Caption: Supplementary data 1
Genes (97): ACAA1, ALG14, AMACR, ARV1, ATXN1L, BAG4, BICD1, BRAF, BRD4, C17orf67, C8orf76, CASP4, CCDC175, CCL4, CCL4L1, CCL4L2, CCRL2, CD151, CD48, CDHR1, CDK5RAP1, CHMP6, CSRP1, CTSA, CTSB, CTTNBP2, DRAM1, DRC8, DYNLT1, EBI3, F2R, FADD, FAM234B, FKBP1B, FZD6, GMFB, GNL1, GON4L, GPR68, HEMK2, HLA-DOB, HLA-DPB1, HLA-DQB1, HOXB6, HPRT1, HSD17B8, IFNG, IFT43, IFT54, IL2RA, INCA1, INKA2, ITPRIP, KLF5, KYAT3, L3MBTL3, LILRB1, LTA4H, MAST1, MDM2, MSH6, MUC20, MX1, NAMPT, NDFIP2, NFIL3, PAFAH1B1, PIGW, PIR, PLCB1, PLCD4, POGK, PRDX5, PRXL2B, PTGER4, PTGS1, RAB24, S100A8, SELENBP1, SLC24A3, SLC4A5, SMIM13, SNAP23, STAT5B, STK10, TBC1D16, TENM1, TFRC, TMIGD2, TNFSF9, TRAPPC12, TRMT44, TUSC2, UBE2N, VPS26B, ZDHHC16, ZNF546
